Paper: PMC8386872
Gene lists read by software from the paper's tables and supplementary files (Rummagene). Names were converted to human gene symbols, whatever the organism studied; row order is not kept.

Column: ppat.1009785.s020.xlsx-Sheet1-IFI27
Caption: **S6 Data**  79 genes that overlapped in DNA methylation and gene expression dataset for monocytes pre-ART and post-ART in AHI.(XLSX)  Click here for additional data file
Genes (78): TANK, KLHDC7B, NT5C3A, STAT1, TRIM22, PARP14, SP110, ETV7, OASL, ABTB2, IRF7, KMO, IFI16, IFIT1, EPSTI1, HELZ2, HERC5, SAMD4A, AIM2, IL27, SEMA3C, LGALS3BP, B2M, CMPK2, CCR1, APOBEC3A, ITGAE, BTN3A3, LAP3, BLVRA, ISG20, ADCY9, CCL8, IFITM1, SHISA5, UBE2L6, PARP11, MRPS27, SPATS2L, LY6E, MX1, NAPA, NRG1, ARHGAP19, TCF7L2, RSAD2, IFIT3, RPA1, PSMB9, IFI44, SP140, EIF2AK2, CIMAP1B, PPM1K, P2RY12, BST2, TPMT, KIAA1958, PLSCR1, CUL1, PARP12, NMI, APOL6, PARP9, DDX60, IRF2, APP, WDR47, XAF1, TDRD7, USP18, TAP1, TYMP, PHF11, ATP10A, SETD7, IFIT5, DDX60L

Column: ppat.1009785.s017.xlsx-Overlap-pre_to_control_gene
Caption: Fig 3C and **S3**  Overlap of differentially methylated loci associated with AHI in monocytes and CD4+ T lymphocytes.(XLSX)  Click here for additional data file
Genes (133): FANCD2OS, PLET1, PRMT7, AGRN, SPRYD3, MICALL2, ZNF541, ZNF383, SEC16A, HIPK4, CTSS, AFAP1, TTC29, QRICH2, PLCL2, MYO18A, SLC39A6, DIP2C, GNB1, MCF2L, GPX6, RTF2, MLXIPL, UBXN6, MDGA2, SNX13, DELE1, AMDHD2, CD164L2, SLC2A14, C6orf136, ZFP90, ADORA2B, PSMA1, MDM2, PRP4K, SLC39A11, ZFR2, PNRC2, NDUFB6, RANBP9, CCDC159, CCDC13, NFIB, GSTA3, WDR72, CNN1, CEACAM19, BMS1, SNTG2, RAB43, ZWILCH, WDR37, PARP9, TMEM8B, TJP1, BARX2, CRHR1, CDC26, IFRD2, PABPC4, NAXE, C4orf36, SRL, ALDH9A1, MEAK7, TNNC2, PARG, GRAMD4, NLK, DDX11, LIMK2, GTF3A, TRAPPC9, MR1, NCAM1, BMAL2, ARVCF, MRNIP, KLF3, MICB, PTPN14, BANP, ZNF384, CLCA4, TMEM68, FAM184A, UBIAD1, NXF1, FYTTD1, LDLRAP1, SNIP1, WDPCP, GFPT2, WDTC1, MOGAT1, PCDH15, SMAGP, UVSSA, OBSCN, CDH5, KLHDC4, MUC1, AGAP1, FBXL19, UNK, BTBD2, PKN2, MTCH1, GSAP, ITIH5, TNS1, RNF157, R3HDML, NCOA2, NDNF, DECR2, KIF13A, STPG1, MEX3D, CCDC88B, KARS1, KLF7, MAD1L1, DAP, KIF5B, RPF1, KIF17, SCARA5, BDH2, ZDHHC13, UNC80, FAT1

Column: ppat.1009785.s018.xlsx-5-gene
Caption: **S4 Data**  Differentially methylated loci following ART in monocytes.(XLSX)  Click here for additional data file
Genes (382): MCU, ZBTB44, IRF2, TCF4, SPTY2D1, RNASE1, HSD17B12, CELF1, CMPK2, DYNC1LI2, PRDM16, WDR75, NCAM2, STK40, IFIT5, COL23A1, SHB, NLRC5, ERICH1, MOB1B, RFX3, CCDC18, ATP6V1B2, DPYSL2, ZWILCH, AMIGO3, IFT80, FAM120B, DNAJB14, SH3TC2, CARD8, XPNPEP1, MRPS27, EPSTI1, PTAR1, SERINC5, TMEM150A, MYRFL, CDC42, BAHCC1, SPATA13, IFFO1, CHCHD3, SLC35F5, SLC39A8, RNF216, FNDC3B, AFG2A, TSBP1, APP, CDS1, HLA-F, PDE4B, PARP11, PPM1K, NT5C2, SCARF1, RAPGEF4, TCF12, CCDC92, CFAP45, MLLT1, LYZ, SMG6, VAV2, ADAR, TBXAS1, ENPP4, KIAA1958, MBIP, LHFPL2, ACAD10, MTHFD1L, YTHDF3, ALOX5AP, SERGEF, PPFIBP2, LRRC47, GRM8, TNFAIP8, C6orf136, CDK5RAP1, MBOAT1, DDX60, FSTL5, EMB, MARF1, NREP, CTXND1, LCLAT1, AOAH, RPA1, NTAN1, APOBEC3A, LIAS, TOGARAM2, MAML3, ZDHHC20, TMEM266, FYCO1, RABGAP1L, TYMP, BANP, STARD13, MAST4, SETD7, ZC3H18, ICA1, PARD3, CYSTM1, EML4, CDS2, MNDA, OSBPL10, BDH1, ANO6, SAMD4A, PRR11, LMTK1, MSRB3, SHISA5, IRAG2, CUL1, RSAD2, KIFBP, TRIM34, IFI16, DHX16, IFI27, EIF2AK2, PARP14, RPS6KA2, PTCHD4, TNRC6C, TTC7A, SLK, OSBPL1A, CHST11, AICDA, KIAA0825, TNK2, FARS2, TG, TCERG1, LEPROTL1, NOS1AP, SS18, EIF4E3, VPS39, DIS3L2, OTULINL, DYRK1A, CYRIB, UGGT2, PPP3R1, RUNX1, CCR1, ART3, SNX14, CDC123, HCK, CTSG, ILDR1, ATP10A, PLXNC1, IFI44L, SMC5, GALNTL6, FCSK, AFF3, TCF7L2, IRF7, SFMBT2, CDHR2, LSM14A, OTOF, WDR49, ZEB2, PTPRA, LGALS3BP, MGAT5, NAPA, RNF10, RNF7, AUTS2, PAQR8, SMYD4, PLSCR1, ADGRE3, MOB2, MYOZ3, PDGFC, TRIM27, GSTO1, FOXP1, CMSS1, MIS18BP1, FAM110B, ABTB2, MDN1, SZRD1, RNF122, NXF1, SMIM15, GAB1, NCOR2, SLC8A1, ZKSCAN1, LTBP1, NMI, TPMT, RCL1, NWD2, IFITM1, LRCH1, ACKR3, RNASET2, VGLL4, KIAA0930, FRMD4A, SLC46A1, DIDO1, FLT1, FNDC3A, TP63, RCHY1, PDE7A, SENP7, KYAT3, PSMB8, CYTH1, UBE2Z, TRIM22, AIM2, DGKG, TRAF2, SPATS2L, BCL11A, EEFSEC, PBRM1, FAM13A, GOLM1, IL27, ITGAE, FILIP1L, LY6E, CIT, MINK1, IL33R, WDR54, TTLL4, CPA6, NT5C3A, NRG1, KLHL31, CDK14, PPARG, ROR1, MRPL45, PRAG1, CDCA7, INPP4B, PSMB9, TSKS, CCNB1, CORO2A, SLC38A12, ADGB, XRCC4, PRKCA, MIER1, TNFSF13B, SPIRE2, NME9, SH3BP5, PMP22, MAPK13, STK24, WDFY4, SMARCA2, PRKCH, PINX1, ARHGAP19, PRKCE, KSR1, NFKBIZ, PRKAR1B, IFIT1, RPRD1B, LAP3, FBXW7, OASL, SND1, HAL, PDE9A, ASH1L, CFAP61, PTPN21, PPP4R3A, EPN2, STAT1, PSAP, ADGRV1, DAGLB, PARP9, SCARB1, PEAK1, B2M, USP18, FOXRED2, PDE4D, KLHDC7B, RASAL2, AHI1, RELL1, CCL8, LENG8, TAP1, FBXW11, SNRNP48, SMARCC2, HNRNPLL, RAB31, RIOX2, APBB2, MAX, CSGALNACT1, RNF213, PRKAG2, STX16, EVI5, KMO, BABAM2, KREMEN1, HIPK2, AGO4, CNIH4, ETV7, DENND3, MGRN1, PKIG, SP110, SLC66A1, NUDT3, ABCC5, TPM3, ARHGAP24, MAPT, GNPTAB, CACNA1C, TOR1AIP1, TPD52L2, PHACTR4, CIMAP1B, IRF1, IGF2BP2, THADA, C10orf71, TBC1D20, TSPO, SLC12A8, CAMTA1, SPECC1, CYP4F3, PARP12, TTYH3, IFIT3, PRR3, MVB12B, MX1, PYM1, TANK, PCID2, RACGAP1, LRRK1, SP140, SMAP1, PCSK5, KCNAB1, MAML2, TNFSF11, LAMC1

Column: ppat.1009785.s016.xlsx-5-control_to_hiv_gene
Caption: **S2 Data**  Differentially methylated loci associated with AHI in CD4+ T lymphocytes.(XLSX)  Click here for additional data file
Genes (190): DNMT3B, RIN1, MTCH1, MEAK7, TMCC1, DHX36, LIMK2, PCDH15, C6orf136, PABPC4, ZNF212, AGAP1, NDNF, ALDH9A1, PLCL2, TTC29, BTBD2, PARP9, IQCJ-SCHIP1, CCDC159, SHCBP1L, BMF, RLBP1, FAM216A, PRP4K, PARG, ZNF541, WDR72, KLF7, GTF3A, SLC2A14, ATG7, OBSCN, SEC16A, SLC5A10, RNF157, KLF3, ARVCF, KARS1, HIPK4, GSTA3, MICALL2, CDH15, SLC39A6, ZFP90, ERH, LDLRAP1, MAD1L1, EPB41, RAB43, NCAM1, FYTTD1, CTNNBL1, R3HDML, GSAP, SMCO2, ZNF384, MOGAT1, MRNIP, PIK3C2A, CRHR1, MYO18A, HHIP, RTF2, UVSSA, MDGA2, CCDC88B, FBXL19, TNS1, QRICH2, HSPA5, PKN2, REEP1, RANBP9, PKNOX2, DAP, WDFY1, DDX11, C4orf36, CLCA4, NLK, TMEM8B, ZNF589, ZNF383, MEX3D, CEACAM19, PTPRM, AMDHD2, MCF2L, RFC2, BMS1, MDM2, CTSS, AFAP1, SPATA16, MR1, TNNC2, B4GALNT1, NDUFB6, BANP, AGRN, MED12L, KIF5B, NR2C1, TNRC18, TAL1, FBXO22, GBE1, CAMTA1, SLC68A1, PSPC1, TRAPPC4, BDH2, TMEM106B, FAT1, BMAL2, NAXE, CD164L2, KIF13A, UNK, ZNF565, TMEM68, NCOA2, NXF1, TJP1, PSMA1, GFPT2, WDTC1, DNAJC19, SNIP1, FAM184A, PRMT7, NFATC2IP, PNRC2, USP34, BARX2, NCK2, WDR37, MUC1, TRAPPC9, GPX6, DIP2C, SPRYD3, KIF17, XCR1, UBXN6, ATP6V0D1, SNX13, SH2D3A, GNB1, SLC39A11, SMAGP, ARRB2, PLET1, NFIB, STPG1, UNC80, STK32C, DECR2, CNN1, ZDHHC13, ADORA2B, NOLC1, FANCD2OS, ZWILCH, LCMT1, DELE1, SCARA5, KLHDC4, SNTG2, GRAMD4, UBIAD1, RPF1, MICB, CDH5, CACNA1H, EZR, CENPL, MLXIPL, SRL, WDPCP, OR6B3, LYRM1, PTPN14, ITIH5, IFRD2, PPP1R9A, ZFR2, CCDC13, CDC26
